Gene lists read by software from the paper's tables and supplementary files (Rummagene). Names were converted to human gene symbols, whatever the organism studied; row order is not kept.

Genes (1154): WWTR1, SMCR8, SLC25A30, H1-0, KLK10, DSE, TAF10, DDX60, ZNF292, FAM76A, IQSEC2, SFI1, KCTD18, P2RY11, RRP1, XYLT2, F2RL2, ZNF568, ZFY, KCNN4, RBBP8, PLPP3, ZNF608, CSPP1, SPEG, PTCD2, C17orf75, KCTD12, COX15, MRTFB, EXOC8, TMEM42, TPBG, PNO1, MMP24, ZNF780A, PTPN3, NEK8, POU2F1, SLC45A4, KDSR, TFPI, ATG4C, PRAG1, QRICH2, NUDT17, PHLDA2, SRCAP, TSTD3P, TNFRSF10A, ASB3, ZNF30, BCL10, PTCH1, MTCL1, ZBTB18, PTX3, MATCAP1, KCNJ5, ZBTB2, DFFB, TSPAN5, SLFN13, PRP4K, EZH1, UHRF1, SP2, SP4, PHF6, NECAB3, EVPLL, SYBU, SLC6A14, PDK4, MMS22L, ZBTB22, PTPDC1, ABCC2, PPP1R35, BMPR1A, ZNF776, MAP3K14, NFATC4, CENPH, KRT15, ZNF574, PCDHGA1, USP38, TRPT1, KIF21B, KCTD21, AARS1, RNF39, DBF4B, CCL2, BOD1L1, MYOCD, TAPBPL, TMEM97, CCNO, ZNF721, QNG1, LRP8, ARHGAP40, GPANK1, LDB1, FOXJ2, GMIP, DPYSL4, LINS1, ASF1A, ZKSCAN3, CLEC3B, ZEB2, S100A4, CEP120, HEXIM2, PDGFRL, CCDC186, GFPT2, PRUNE2, PRKAB2, TIGD7, HAGHL, ADCY4, SLCO3A1, DDIT4L, SYTL1, MDC1, CGNL1, MERTK, GARIN1A, NEU3, GPNMB, SAXO6, EEF1AKMT3, CALML5, GPR39, TTC22, NUDT14, SLC35F6, AEN, COLGALT2, IL1A, CCNJ, S100A3, HTRA3, ATG2A, ITGA2, MTHFD2, KRT16, ANKLE2, DIPK2A, AMD1, TANGO6, CFAP45, ZNF135, TBC1D15, LPCAT4, RAB3A, VIPAS39, CD14, ZNF396, SCD5, AKAP8, ZNF511, ZBED2, REV1, TRMT11, RRM1, SPECC1L, LPCAT1, ZNF710, ANKRD1, PRRX1, POLR3F, GBP6, ALS2CL, DCHS1, PUS7L, WSB1, TMEM268, LRRC27, NOL9, VAMP5, ITGB7, SLC46A1, KNSTRN, GAB2, SYNM, COQ10A, SPC25, ANKMY2, CCIN, DNASE1L3, VAV3, MLKL, L3HYPDH, CDH1, HPX, TRMO, DIS3L, ELL2, INHBB, TMEM145, POLM, ATG13, IFIT1, MSH5, RAD54L2, TTLL3, RNF135, AOPEP, BCL11B, MBP, UBE2T, BCLAF3, SULT2B1, POLR3GL, REPIN1, GPBP1, DOK5, SOX5, DGKQ, CCN2, UTP3, CDH15, FAM161A, ARHGEF4, ANKRD65, NUF2, CDCA7L, ZNF333, CHML, POLL, HPS3, LYNX1, LMO4, HECW2, SETD1A, TMED5, ZNF662, MAD2L1BP, DDX60L, NSMCE4A, SH2D4A, RMI1, RPA4, SCX, MGME1, GJB5, PNMA8B, ANO5, ETV5, FBXL4, GSDMD, RIN2, DZIP1, ARL4A, DDN, FAM167B, MEIS2, ZMYND8, ANKRD53, PLAG1, PLEKHM1, CCDC142, HELQ, TET1, SRGAP2, ABHD17B, KCNF1, ZHX3, THAP10, RHOBTB2, TEDC1, EDARADD, GABRR2, ABLIM1, MAMLD1, TEX10, TBCCD1, SENP8, BAG2, GIT1, ABHD10, CDCA7, NHSL2, MYLK2, KDM2B, CEP57, TYMP, LRRC25, LANCL2, NMI, BLNK, PIDD1, ST6GAL1, KCTD5, MIER3, SCYL3, TRHDE, ZNF35, AKNA, ZNF184, SGCA, SEPSECS, ZNF613, DHX58, GPATCH2L, MORN4, ZNF91, ADM, DUSP4, ORC2, CREB3L1, VCAM1, DNAJC25, G0S2, ADGRE5, SEMA4B, MSS51, CILK1, PDE5A, RNF223, ZNF726, FAM124A, PTGES, TSPAN12, NID2, CDC25C, MIOS, ZNF775, NSUN3, LRRCC1, L3MBTL3, SLX4, NFYA, CCDC134, SBSN, GRWD1, DENND2B, ITGA11, CHN1, CRTC2, EPHA2, RPE, CPNE9, YTHDF3, SNX33, THSD1, CDNF, YEATS4, LPAR5, CSTB, SLC28A3, NDEL1, PLD6, SCLT1, JDP2, COL15A1, TYMS, ZSCAN31, TMEM234, CNTRL, RAB27B, TIFA, WDR20, SPTBN1, APOBEC3G, AP1S2, ZNF827, DTNA, SRGAP1, ATP6V1B2, LHX4, KRT34, TRAPPC11, ISLR, FMO2, HSPBAP1, C1orf115, JARID2, IPPK, TRMT61B, KCNJ14, ZNF85, ZCCHC7, HOXB4, SOX7, TAF7L, SAMD9L, STRIP2, MOCS3, WNT16, WDR25, NLRX1, CLDN23, TLCD4, RBPJ, PSTPIP1, ARNT2, RFC4, RBBP6, NSUN2, SRGN, FRS3, PPM1K, EBAG9, USP28, MRM1, RCCD1, CENPT, SLC16A5, PRR7, LIMS2, RNASE7, FOS, SPMIP4, UBR7, VMAC, NMNAT1, TMT1A, POLR3B, PNPLA7, FAXC, IKZF3, UBL4A, TGIF2, DDIT3, HIC1, ZNF408, CAMKK1, RNF217, UTP23, BCL9, LRCH2, TFIP11, CDKN1B, LGI3, PLEKHA2, KCNE4, DDX28, RRP12, POGZ, C1GALT1, PDE1C, ZNF609, OLFML2B, PARP2, ZNF318, ASPN, ZFP90, MSH6, SPIN4, ABCA9, MLH3, E2F7, MAP3K12, DBNDD2, IRAK3, SPEM3, BSCL2, PCDHGB7, PPM1D, SLC35C1, BORCS8, MSTN, HEPH, ASB13, FKBP5, MED20, NUP153, HES6, ATF7IP, B3GNT7, ZNF432, EDA2R, ZNF215, FBLN5, RENBP, IBA57, MN1, HGH1, TNS2, KRT6C, PAX8, TGFBR3, SANBR, PANK1, HEMK1, NECTIN1, FZD1, ELK4, ACTMAP, MTNAP1, FAM13C, VANGL2, DZIP3, ARMC5, MLYCD, CTHRC1, CES1, CFAP263, ZNF618, MINDY1, CHRM4, DGKE, ADAM33, SNCAIP, CEMIP, NKX1-2, TRADD, DUSP7, HAUS5, DLG3, BTBD3, THNSL1, RNMT, GPSM2, TRIM2, RNF41, ZNF25, CD248, RSAD2, OIP5, GREM1, SACK1A, C22orf39, ANKRD35, NFAT5, ELOVL2, DNER, NUDT12, MATCAP2, PMS1, ADAM12, TUBG2, TRMT10C, TJAP1, PNMA2, WDR76, ABCC10, BICC1, GAL3ST4, SMAD1, IL33, FMN2, IL7R, GPN2, GDF10, FBXL5, SNUPN, RIGI, ANGPTL2, TTN, PRKG1, NFIC, LAX1, TSC22D1, BICRA, MYH3, SURF6, TMEM17, ITPRIPL1, RAD54L, CEBPB, FBXL7, VLDLR, SLC38A2, FRAT1, NFKBID, GNAT1, TMEM204, TNNC2, NBPF26, TRAFD1, TBX4, GTPBP2, STX2, SPATA7, PELI3, TCAF2, MID1IP1, MED22, TNFRSF10D, ABHD14A, SHROOM2, OARD1, CYRIA, CNOT6L, FAM43A, TUBE1, FSIP1, SNX18, BTBD8, FIBIN, IL15RA, DYRK1B, TYW1B, PEX11A, RIOK1, GATA2, FES, ELOVL7, PRELID3A, XTBD1, SPRTN, CD36, PXK, NAA16, ERCC4, YEATS2, NEK6, SENP1, ACVR1B, EPN3, SLITRK6, NLGN1, SAMD14, YJEFN3, GPX8, MAML2, RRM2B, GCH1, DNMT3A, TAGLN, CTTNBP2NL, ACOT1, URB2, CYP1A1, PMS2, UCHL1, GAS1, CDAN1, SYNPO2, OSGEPL1, AFAP1, STEAP2, TFB1M, ACER2, CETN3, C5orf34, A2M, ZNF74, CPAMD8, BTN3A3, PLXDC1, FAM193B, KIF5A, CHST10, PSG4, AAMDC, SKA3, ENPP2, RNF43, DENND2D, SERPINB4, ZNF624, UNK, EXOG, FOXF2, ADH1B, BNC2, BARD1, USP36, JUNB, NTNG2, ZC2HC1A, ANKRD33B, JAG2, GFRA1, KLHL36, H4C8, SEMA3B, ZNF280D, DPYSL2, C9orf40, SPACA6, C18orf54, ANKRD36C, NTRK2, LCA5, SNTB1, ZNF285, OVOL2, SUSD1, FAM111A, WDR5B, IFT27, TREH, MAP10, PDE7B, DNAJC14, CBFA2T2, TSHZ1, RAB27A, GDPGP1, SOX2, CYLD, E2F1, IFITM10, PTPRO, SMYD4, ZNF778, MDFIC, LYPD3, ZNF438, COL14A1, TTLL11, SPATA6, MOXD1, PRR5L, FRS2, DKK1, SLAMF7, UNC5C, ZNF469, VPS4B, CLPX, POMP, ZNF606, ATF7-NPFF, BRINP2, C14orf93, PRR19, FGF7, FAM53B, MAP3K10, STEAP4, DDX43, BLOC1S5, NUP43, TDG, HOXA5, PGAP4, POP1, ZNF571, RBM43, DMTF1, SAMD11, UGDH, ATP13A4, CARD10, NKX3-1, TOR1AIP2, THTPA, SUSD5, PTK2B, CHST2, KCNE5, PHF7, RIN1, PKIA, RASA3, DSP, SPON2, DACT2, NCAPD2, FAM120C, TMEM60, GPR85, VSIR, HTR1D, NHLRC2, TXLNA, APOBEC3F, PTPN9, TRIM39, RCOR2, SPMIP1, ZNF460, CCDC32, ZFP3, FBF1, ADRA1B, NPR3, RCOR1, TUBA4A, SPNS1, TP63, XPO1, MST1, CFAP97, RECQL5, VEGFC, RCN3, TFAP2C, HAPLN3, HCCS, TP53RK, PRPH2, RAD52, STC2, ALPK3, FAM133B, MUC12, LRIG1, SLU7, LRRC32, ID2, MELTF, NOAZFP, MFSD11, TFCP2L1, CH25H, CDK20, PHACTR2, MYEF2, HS3ST3A1, HYAL3, NUDT18, C1QL4, IL23A, CLCN2, RNF214, TRMT61A, AFG2A, TIMELESS, SNAP47, YTHDF2, SLC25A44, KNTC1, ZNF248, BIVM, SEMA3A, HSPA12A, FGF19, PLK3, TMEM131L, PRORP, FAM180A, FABP4, GREB1L, PSG5, SCUBE2, PRDM15, TEC, KDM6A, S100PBP, ANP32B, ITPR1, COLEC12, RPS6KA3, ABCG1, ANKEF1, POC5, EEPD1, OLR1, ROR1, RSPO3, CNOT4, TOE1, ZNF680, NAXD, DDI2, IDI1, YWHAG, CTPS2, TGFBR2, KBTBD3, CCDC15, CLEC11A, GLIS2, FLNC, PKP1, POFUT3, ZFX, FAM234B, CHCHD4, ZNF551, PDZK1IP1, GIT2, AFF4, SQSTM1, MMD, SP110, GLI2, ANKRD44, PPP1R26, NTF3, EEF1AKMT2, CCDC93, MTA3, ZNF200, CD22, ZNF254, SHROOM3, ZNF92, ERRFI1, ATXN1L, STX17, MACC1, HES7, REST, SS18L2, CELSR2, PPRC1, ZDHHC18, SGCD, PDE6G, ZSCAN30, IL21R, TNFAIP6, MBD5, CACNA1C, SYNPO2L, DUOX2, CRYAB, SPEN, ZXDC, LFNG, CCDC157, GPR132, ZKSCAN4, MAPK12, PLPP6, POMZP3, NOL3, ATP8B3, CBX8, EFS, SYNE3, SOX12, ELAPOR2, LRRC8D, RHOT1, WNT9A, PM20D2, CCNJL, FAAP24, PCDHAC2, TSC22D3, SLC48A1, VPS18, BNC1, ZFAND4, FANCL, LDB2, ARK2C, MORC3, C16orf95, SSTR1, UBE2B, MLF1, RHOJ, MAP3K9, POLI, FLVCR2, TIMM23B, ZNFX1, CORIN, DNM1, FNIP2, CST1, NAGS, ZNF774, XRCC3, ADAMTS15, POLQ, TRIM38, LYST, ZFP36L2, PLCH2, C5AR2, FGFR1, METTL4, SLFN12, CTDP1, SEMA6A, ASB6, LIN9, PGGHG, SLC25A40, SDE2, CXCL5, LYRM9, INA, ZNF367, POLR1G, ZNF516, ADGRD1, FOXE1, FOSL2, TRIM69, FMN1, ABCC6, TTPAL, RP2, RHOB, MYO5B, CRISPLD2, GNAZ, NSF, KIAA1549, PARP10, PITPNB, TTBK2, SLC2A5, SCML2, ARL14EP, CYP26B1, RBM41, PHF21A, SLCO5A1, ABHD6, ANK2, TGM2, ZFPM1, SORBS1, C1QTNF2, LUZP1, HIF3A, SUFU, MTERF1, GPATCH3, HSPB3, LRATD1, TAF5L, CCDC78, MT1A, LIG3, NKX2-8, TLE3, C2CD2, KAT6B, ATOH8, RNF152, SYTL2, HACD1, ANGPTL4, DCK, ACTN2, ZNF287, E2F3, PPP2R3C, DOK6, JUP, LYRM7, ADAMTS14, SRRT, ZC3H4, STAC3, CYP2E1, TBX1, IFT38, CHKA, SLX4IP, HYCC2, SRR, KSR1, SIAH2, XPC, AOC2, GLCCI1, TNFSF14, NNMT, PXYLP1, HOXB7, CCHCR1, HLA-DMA, BLTP3A, ZNF462, FIGN, PKMYT1, HDAC7, TLR6, DHX15, ZNF433, PARP16, ZNF32, PNMA8A, CALHM2, WNT7A, OTUD1, APH1B, DHX37, PHF19, PALM, NPTX1, METAP2, BDKRB1, MTRF1L, TRIM29, ARHGEF37, RGS1, C4A, DTNBP1, JADE3, DDX21, SNAPC4, ADAMTS4, PFKFB3, NUMBL, TRIM66, PIK3C2B, EHD1, SOX11, MAT2A, TLCD5, CALM3, EIF1AD, PRPF40B, LRRC14, ZNF596, CEP85L, MAGEE1, RMI2, ARHGEF17, EP300, SLPI, ACP6, SETDB2, TCIM, ICAM3, ESAM, MYC, SH2B3, RAB23, ZNRF3, SPACDR, PROSER1, ZSCAN5A, NOP56, ORC3, CCDC43, SERHL2, WDHD1, PCED1B, SLFN5, SMAD3, LARP6, INPP5B, LYVE1, TOX2, EPSTI1, MDM4, TEX14, BST1, TRIB3, NDRG1, FBXL16, EFNA2, INTS6L, GALM, STARD13, TTC23, MANEA, POLK, MIDN, PDE7A, ARVCF, NCAN, PLXNB3
Column: jciinsight-8-154719-s048.xlsx-DEG_Venn_CC_vs_Mono-1364_DEG_at_t_3h_in_NHBECC
Caption: Supplemental table 1

Genes (1389): BET1, DDX20, DRAXIN, NUP37, PDZRN3, SLC17A5, EXOSC2, XXYLT1, ARHGEF10L, TSLIG3B, FMN2, WWTR1, DPYSL3, FAM131C, FAM167B, CHMP1B, DHFR2, S100A12, SMOC2, TSNAX, PIGV, SAMD14, FBN1, DOK6, ZNF829, KLF4, CCP110, RAB4B, CENPX, CPM, GLRB, PARPBP, OPTN, SETMAR, USP20, C18orf54, ZNF736, NEXN, MMP16, CCDC3, PLEKHA6, ARHGEF28, MAP9, PRR19, ZKSCAN3, PODNL1, NECTIN2, PNRC1, SSTR2, RNF44, RPP25, INHBB, ISOC2, COMT, TTLL7, ITFG1, APLN, GMEB1, NCBP1, CNOT12, USP37, ZNF823, XBP1, FKBP11, ABO, JAM2, TTC4, GDNF, CPAP, ZNF75A, GDA, KCNE4, AARS2, TASOR2, FAM171A2, CLIC4, PRICKLE1, UHMK1, ICMT, PTK6, ZNF813, SPON2, CCDC88B, ZEB2, SOD3, TLCD1, CASTOR2, FAM229A, GNG2, FANCM, EMSY, NOXO1, TRIM17, COMMD10, CHRDL1, KSR1, FZD8, SCRN3, CLEC2B, MT1A, ZNF675, VRK1, SYNGR2, ZNF124, ACHE, HERC5, ENTPD2, CAMK1G, IMP3, SALL3, LSM5, MATN2, IGFBP5, NUF2, C5orf34, LUM, MAN2B2, SOX5, POLD3, LIN9, AP1S3, LRR1, HAT1, EXOSC10, ATF6B, DPY19L4, GPR108, PKN2, VEPH1, PAX9, AXIN2, KLF10, ORC5, NHS, TMEM108, FANCB, FASTKD3, WDHD1, BTBD8, TCF21, DNAJC12, ATRIP, NUFIP1, LMTK1, ZNF596, PPP1R14A, MRE11, DPF3, FARSB, DDAH2, RSAD2, TSLIG3A, IRX3, SNAPC2, TRIM29, ZNF507, EXTL2, RSPH3, CORO6, TRNT1, BEST1, NRG1, PITX1, ZG16B, HMG20B, AGPAT5, BCAT2, SPTBN4, FOXN1, PDGFRB, USP1, C1orf54, CATSPERT, ZNF614, CENPP, PTPRU, HSPB3, C12orf57, FABP3, FAM216A, PGP, CFDP1, PPAT, NDC80, ZNF486, TMEM45A, KLF3, EXOC6, PNPT1, ZNF717, WNT16, IL10RA, PRPSAP1, HLA-B, CPT1C, STEAP1, ERCC5, ERICH5, UBE2C, ZNF66, DNAJB4, BDKRB1, KDM4A, KIF15, WDR36, GTF2H2, MOV10, SPATA22, CABLES2, CRNKL1, CD34, HAND1, NOL9, SUOX, SRGN, KCNMA1, PRSS8, MT-CO1, MFNG, NUDT2, APH1B, TNFSF12, ZCCHC24, ALG14, PIK3R4, DNPEP, SETD6, RPA4, CHTF18, EEPD1, PRRT3, RPL22L1, BRD4, TNC, AK7, CDK17, PDE4B, ISLR, WNT1, MALRD1, CAV1, ARMCX1, SLC36A4, LGALS1, KIAA1755, SPON1, DGKQ, UTP4, SEMA6B, PUS3, POP4, PTX3, NCOA7, SYNPO2L, ST6GALNAC3, SPDL1, RPH3AL, TMEM184A, HSP90B1, KIF17, MED6, PLPP1, NF2, HPCAL1, EPPK1, ARHGAP11A, AMMECR1, TMEM167A, CWF19L2, PCDHGA9, NFKBID, ZNF347, PIK3IP1, MCM8, UBAC2, SLC25A23, LOXL2, TRIM7, TEDC1, LMTK3, SQSTM1, MINK1, SLC9A8, ZNF92, NACAD, ABCE1, EEF1E1, ERBB2, TMEM201, MTBP, NKX2-1, KATNAL1, GDAP1, RPIA, PDK4, MELK, PWWP2B, IGF2BP2, NTNG2, SEMA5A, MTSS1, POLG2, BAD, HTRA3, ZNF440, CACNA2D1, MEX3A, S1PR2, PLA2G3, TBX4, UTP15, BORA, SLC45A3, MMP24OS, CDC42BPG, STING1, DYRK1B, SCN7A, HYAL3, PDGFRA, LRP3, GPBP1L1, PRR16, BAIAP2L2, AIP, CEBPA, SPSB3, CADM4, GAS6, MIER3, HOXA6, EPS8L2, ADRA2C, HJURP, FEM1B, ANKEF1, STARD10, MROH6, B3GALT4, TZMP1, TMEM117, AP5M1, CHAF1B, RPL13A, BNC2, SH2D5, CCNO, GPR180, NCK2, ADH1B, CCDC163, ZNF678, HAVCR2, ZNF654, KLF8, CUL4B, NOP56, CDC14B, UBE2V1, PLXNC1, BCAS2, FAM117B, C5orf24, EDEM2, DNMBP, UNC119, ARHGAP18, TBC1D3L, QSOX1, NTF3, FYRD1, LARP1B, MRPS31, ZNF587B, RORB, ADCK5, LIMD2, CHPT1, PDE7B, MSANTD2, SLC35D2, LRRC58, TEX10, AQR, LARGE2, FXN, PRRX1, RSPO3, BTG2, SYTL2, DDR1, SSTR1, QSER1, BNIP3L, HOMEZ, BCL7C, SLC35B4, MT-ND4L, KIF18B, SKP2, FNDC10, FAM124A, SEPHS1, PPIL1, NUP62, XRCC4, MICU2, PRKG2, CHST12, NMI, FUT3, PCDHGA11, HOXB6, TOP2A, RHBDD2, MSH6, STX1A, GCHFR, NBN, ITGA4, WIPF1, METTL25, ZNF540, MMP12, EML1, RACGAP1, ADAM28, LRCH4, RAB6A, NCR3LG1, NREP, CYTH3, MGAM, MNT, LTBP1, SH2D6, SLC25A46, DEK, MPP1, G0S2, RGS16, RIOK2, S100P, C1RL, GALNT12, FHOD1, PLEKHG6, GTF3C4, PDE2A, LNPK, ATP13A3, SLC25A34, GRIN2A, PLCD3, DCAF13, RLF, AMDHD2, NDC1, HBP1, SACK1D, LRRC15, CLIC6, CEP15, VCAM1, TIMP2, KRT23, PUDP, IP6K3, EXO5, CASS4, PPP6C, ATP2B4, IL13RA1, FBXL8, HERPUD2, XYLB, RNF111, ANO8, LRRN3, APOE, PCDH7, STARD8, PTOV1, ZNF569, CNPY4, OSBPL2, ABHD8, FBXO6, RRAGC, NEIL3, MDN1, RPS3, PTPN6, NUP107, ATP2A3, SLC8A1, WDR13, SYNJ1, SPINT2, UBE2H, MT-ND4, CD14, SLC45A1, TGFB3, TMEM125, INCENP, CRYAB, THBD, HR, SHROOM3, CAMK2B, ZER1, IPO9, NUP93, SMAD7, ELN, TIMM21, LRRN4, TOB1, CSTA, NOTCH3, PLD2, CDH26, RASSF5, GCFC2, RAD1, UNC5C, DDX28, ARHGAP45, OASL, PHIP, ZIK1, PTGER1, GORAB, ZDHHC14, TMPRSS4, IFNLR1, LEF1, HAUS6, TBX5, SLC39A8, ZFAND6, PROCR, CCDC157, LTV1, FTL, ASPM, CHM, UBR7, ATG4C, COA7, DPY19L1, PLEKHF1, MXRA8, ANKZF1, IAH1, RRP1B, XRCC3, PCDHGB3, SIRT1, RCC2, C1orf216, CTSD, DHX36, MAPK3, FOXC2, ZC3H11D, PNPLA2, WDCP, DLG3, HECW2, RGMB, RANBP1, ZC3H4, KIF3A, TRIM23, DUSP22, PLCD1, NDP, SLC2A5, ZNF697, VPS39, GATA2, TMEM79, PYGO1, RANBP9, CSE1L, SMIM10L1, IFFO2, OBI1, FAS, SLC35D1, GRAMD1A, PROB1, RPP40, B4GALNT3, DTX4, ADPRHL1, GPAM, PCDHGB6, ICA1, MBD6, CDC7, H4C16, MCUB, PDE4DIP, VSTM4, CASZ1, MTURN, ABAT, DOCK7, EEF1AKMT1, NUP160, MTERF1, THEM6, CLIC3, KPNB1, PDLIM4, KIF23, DEPDC7, OMG, TBC1D20, CENPE, USP14, PUM3, FKBP1B, MGARP, FAM120C, LRRC8C, SPG7, LYVE1, GREM2, IL17RC, HECW1, INPP4A, FRMD5, CCDC136, ADCY6, PSMA4, CHST10, INAFM2, RASSF9, BLTP3B, SPATA13, MT1M, ADAMTS4, STAMBPL1, FBXL12, OLFML2B, PFDN4, RBM12, PLEKHM1, KLF5, NAA38, SFT2D2, DTD1, RENBP, BACH2, TIAM2, TRDMT1, TEAD3, KRT16, ZNF721, HSD17B1, CDT1, NAP1L3, TRADD, REP15, COQ10A, RIPOR1, SPMIP1, CRIM1, C3orf70, ABCA9, KRT14, MTMR11, PRR5L, RNPEPL1, LTN1, LYRM2, RAET1E, RHBDF1, THOC6, PRRX2, CCL2, SUCO, ZNF850, TNK2, PLPP7, SIKE1, CLIP4, MTMR9, SUPT16H, SRSF1, DCUN1D2, ARHGAP25, STAP2, NUP35, NAA15, TEDC2, YPEL5, TRPC6, SPOCK1, RNF208, NECTIN3, CLDND2, BICC1, FCHSD1, WDR81, ASAP2, TSTD1, PIGL, COL14A1, SGO1, EARS2, WDR4, FAM20C, SLF1, DENND3, GLMN, GTF3C6, ARHGEF17, GRINA, ZNF688, CIART, CARHSP1, TNIP3, COL9A2, RPL10, PROCA1, WASHC1, BRCA2, RADIL, ZNF724, HADHB, TNS1, NUCB1, CSMD1, UGT1A6, DNAJC22, STOML1, LMBR1L, TESK1, CCDC184, TBC1D30, CCNA1, IGF2BP1, C2orf69, SRPX2, SRRD, BMS1, RB1, GTPBP6, ATR, IL4I1, PAK1IP1, PPP1R35, IRF5, DBI, TMEM256, NOM1, LEMD2, SPATA33, BATF3, GJA1, RPA1, SFXN1, DICER1, LRRC61, KIF20B, ARHGEF16, GTF2IRD1, RNF144B, EPM2AIP1, NOC3L, PPP1R16A, TWSG1, FBXO10, BICDL2, GGT6, DUT, CACFD1, PRKAR2B, YAE1, CD55, INSYN2B, TNFSF4, C1D, PIGW, SYPL2, CIMAP1B, FSD1L, RILPL2, GEN1, PRDM6, PTPRN, IER2, NPIPA1, ITGB3BP, GJD3, KDM8, DMPK, VIRMA, KIF24, NOX4, SMIM10, TSN, RESF1, TFDP1, BAIAP2, GAL3ST1, CD79A, GPR85, COX6B2, PDE3A, C10orf88, CADPS2, DPP4, CYB561D2, RAI1, ZSCAN12, TRIM58, PRICKLE2, RCAN2, PYCR3, TIMM44, UBXN1, HACD1, DHRS2, GIPC3, B3GLCT, TEX30, PCCB, RUNX1T1, CINP, MKI67, EVPL, TRMT10A, NHERF2, PCBP4, GIPR, ADAMTS3, SLC44A2, ABCC9, MOSPD3, PSMB8, PYCARD, PLCXD2, ADRB1, RECQL4, ZNF860, RBPMS2, CCNA2, CALHM5, CNNM2, EVPLL, CORIN, NAA50, PASK, CCN4, TCOF1, NR2F1, BRCC3, BUB1B, ADAMTS12, RTL8B, SHQ1, KLHL23, EEF2, BEX4, LRRTM2, IFI27L2, MND1, AHDC1, DDX55, CA13, PDE9A, S100A14, HCFC2, CDCA8, MISP3, LRRC17, PLA2G5, WDR89, PHACTR3, NFKBIZ, EPDR1, AR, PPP1R26, RASSF8, MELTF, HEATR1, CROT, CHRM4, ZNF844, NUDT4, CNPPD1, MT-ND1, EPB41L3, NCOA6, DNASE1L3, ADAM23, ZNF85, WDR43, TMEM170B, PGR, CST1, SMC3, LRRC37B, IRX1, GGT5, ZNF43, TNFAIP6, INTS5, IMMP2L, TMEM101, PDS5B, BSCL2, SLC41A1, PLCB2, HID1, PGM2, POPDC1, CRABP2, WTIP, GOLGA2, ZNF394, PABPC5, TRIM59, SHC3, TBC1D4, PLXNB1, HROB, TMC6, ATOH8, NLRX1, TNFRSF1B, BEND3, PLK5, C1orf56, MORN3, NOTCH4, CSTPP1, CEP85L, ADPRH, RAB22A, SNTA1, TNXB, DEGS1, TFDP2, SWI5, TFAM, ZNF804A, RSRP1, PLA2R1, STK32C, SEMA3F, RHBDF2, DCPH1, PLA2G4A, ALYREF, DTNBP1, FAM107B, ALG10, RWDD2A, ZNF551, KLC3, LIMS2, LDAH, SS18L2, RAP1GAP, RANBP2, PPL, SLC6A16, POLD1, TMEM43, CHD1, TTC17, EVA1B, CASP8AP2, ACER2, GSTCD, UBXN11, ADAMTS2, HOXA5, RARRES2, ISCA1, MNMIP1, FGF7, CDON, HAGH, MAD2L1, CSRNP2, IL17D, TIMELESS, PLAGL1, SERPINB7, FRMD4A, BLNK, ZNF283, CPNE3, CD40, ZC3HC1, MT-CO2, PDE5A, PRXL2C, ERI2, NUP54, SFXN5, GMFB, ARHGEF40, PPIP5K1, SERTAD3, CCDC89, KIFC2, EME1, ZNF17, ARL5A, KRT5, HGF, SMYD4, CBLC, CENPU, HOXB2, NPAT, FAM193B, METTL21A, UBXN8, SMIM1, PRKACB, ZNF669, MIS12, TELO2, NASP, PCBD1, HBEGF, ALPK2, HS3ST3B1, HMBOX1, RIC8B, DCK, FNDC11, DHX35, TMEM26, OTUD6B, IFIT3, SHOX2, SLC9D1, FAABTP, ELMOD2, COL10A1, CCDC9, STYK1, ZNF597, GPSM1, UBALD1, NPTX1, RASL12, HCLS1, RPAP2, MYCL, CACNA1H, CHRM2, HSPB1, JAM3, ZNF689, LIG1, LYRM1, EIF1, SYT5, DCP2, ZNF432, ADCY1, BMERB1, MSRB1, IKBIP, ARHGAP27, LMCD1, TACC3, SRCAP, TLL1, HAUS3, CCDC138, BLACAT1, PUS7L, KNL1, CEP43, PI4K2B, ZNF483, CMTR2, METAP2, MOB3C, MRPL17, PTBP3, CEP295, ZNF524, PDE10A, P4HA3, SMARCD2, MEF2A, PTGES3, PTBP2, MT-ND2, QPCT, PRC1, MCC, EVC2, AVPI1, GLRX, MXD4, CHAC2, PSMB2, PBK, SUN1, ADAM33, AGPS, TP73, RBM28, ATG4A, ROR1, BHLHE41, CCDC186, NEFH, A2M, VAT1, ENTPD4, ZBTB7A, HMGN5, SRFBP1, TNFRSF21, LARP4, DSCC1, SCUBE2, DCLK1, SLC16A7, PBX4, SYDE1, SEC23IP, FUNDC1, SRSF6, SPC24, RUBCNL, WDR90, AGTR1, ATP7A, SBF1, GLYATL2, SH3TC1, XPNPEP2, SMO, TP53INP1, FANCD2, FMO2, MYO19, MLYCD, ESPL1, TMEM167B, ZNF644, ABCD1, ZBTB12, KIF11, ERI3, UAP1, TCEAL1, LPAR5, NR2F6, DDX31, SHF, CDC27, POLR1A, PPP2R2C, SOX7, PLD1, ADPGK, KRT17, RAC2, BUB1, TYW3, RPF2, DHX57, IFT25, HOXA3, PPM1N, ZNF668, PPP1R15A, SNX21, B3GALT1, TP53I13, CKMT2, CCDC69, CREB5, PALM, WFDC1, EIF2S1, HAUS5, TRNP1, CTNNBIP1, ESF1, SPTLC2, OTULINL, SPRY1, COL15A1, SCCPDH, ZDHHC6, RAB3D, SMARCA5, HOPX, ATP12A, KLHL5, PPT2, KIF14, UCHL5, ARL4C, CBX6, ZNF594, CD248, MTFR2, DDR2, MAT2A, IRF7, EID2, CENPL, CCNF, MILR1, KIF26A, LSG1, MYCBP, ABHD14A, MTRF1, SAXO4, EDNRA, CDCA3, SLC6A12, JMJD4, PSMD1, GPR137C, TGFB1, ZNF230, STAG1, ZNF292, CLCN4, AKTIP, MED7, MYH15, HSBP1L1, MAP3K10, NCAN, CNTLN, PLCL1, KCTD17, FAM217B, ACAD9, EIF4E, LRRC40, PIGA, ZNF48, FOXF2, C21orf58, TLE5, CAPG, USP15, CLDN6, FLRT2, STARD9, FASTKD2, LNP1, MTHFD2L, ZNF776, SNX33, GABBR2, SLC25A18, ASPNAT, RAD51D, NUP205, ZNG1B, ATP8B2, CCN2, ZBTB9, VIM, SENP2, LPAR2, SPIB, ZC3HAV1L, SMC2, ADAMTS10, GNG4, OSBPL1A, STRIP2, ECT2, ALMS1, GDAP2, BCLAF1, DSG3, CRYBA2, FAM117A, CSTF2T, CREG2, TMEM100, LRCH2, NBL1, TPX2, ANKIB1, CDC42EP5, NAA40, KANK2, DDX11, SNX24, TFAP2A, TBKBP1, WDR45, INTS2, IKZF4, EBI3, PRIM1, WDR3, SLC35A1, PAGR1, SIDT1, PRP4K, PTGER2, LIF, SPRN, RANBP17, SFXN2, FIG4, STXBP1, DENND10, N4BP2, ANKRD9, ABCC6, MIS18A, LDAF1, ENPP2, MMRN2, AGA, CASP4, WDR59, LSM6, UCHL3, TRIM61, NPC1, RNASEH2A, RBM33, ATXN1, SGO2, RASGRF2, KCNN1, MEDAG, MPHOSPH10, FANCC, HOXB7, SMC4, PSD, PLAA, WDTC1, COPS3, THUMPD2, TRAK2, PIK3R3, CCDC85C, KRTAP1-5, MAGEF1, KNTC1, PARD6G, ARHGEF2, LAMTOR4, MARK4, KBTBD6, RAET1G, CEP55, MLX, PABIR1, ULK1, GCNT1, PAPPA, OSBPL7, FMNL1, FANCI, KATNB1, HOXB5, CRYBG2, ASPN, XIRP1, RBM45, IFIT2, NYNRIN, SKA1, NAPRT, CENPV
Column: jciinsight-8-154719-s048.xlsx-DEG_Venn_CC_vs_Mono-1632_DEG_at_t_18h_in_NHBECC
Caption: Supplemental table 1

Genes (1316): SACK1A, XRCC4, RGMB, CBR3, JRKL, EFNB1, ANGEL1, CCDC177, IKZF2, RANBP2, CALB1, LONRF1, CNBD2, SLC24A1, FNDC11, RNASET2, TPPP3, PDCL, PHLDB3, POU5F1, PRPF39, C1orf50, LDLRAD3, IL4R, IL4I1, LSR, MRNIP, BTG2, STK17B, WTAP, GPHN, EVA1A, PLXNB3, BMPR1B, SHISAL1, ZBED5, EHD1, IFT88, SMPDL3B, ZNF525, ZBTB20, THADA, CDH3, EHMT2, C9orf72, SPRY1, RAB3IP, KIF14, LYN, VWDE, H2BC26, FGF19, GBP2, PALMD, NT5C3A, MTUS1, ZNF620, FBXW8, BCORL1, ELMO2, RNF216, ELFN2, ZNF444, SERPINA1, MAPK15, STIM2, IFNAR2, TAP1, PKP1, GBP3, NSUN4, ZNF184, SOCS6, CXCL17, TRIM56, MRM1, ZC3H7A, PSKH1, BMP8B, IL18R1, PCNX4, PRMT9, KRTCAP3, WDR70, MOGS, PRMT8, MTFMT, CCK, TADA1, DLX3, METTL14, COL7A1, GCA, SH3BP5, AMPD3, TATDN2, BMP8A, LONP2, ADAP1, SLC6A11, ZNF346, LGI3, PMEPA1, GPSM1, FGFBP1, STAG3, DIPK1A, IFT140, ATP10A, EXOC6, APOE, SLC9B2, PLK1, CNN2, IL1A, IPPK, PNLDC1, EML4, ZFR, EXD3, HIP1R, CC2D1A, HEY2, CFAP210, RAP2C, NCAPH, IRAK3, KATNIP, TMEM92, HJURP, FUT2, ZNF141, SGPP2, MSH2, KRT80, ELF3, MAF, FNDC3A, PHF3, PTPRN, CDPF1, HOXB2, SPRR1B, NRARP, ZNF510, HDAC7, ERMAP, RALGDS, ZNF599, SIRAL2, TMEM187, RNF214, SERPINA3, GIN1, PHACTR3, CENPQ, TESMIN, ACOT11, CCL4, SYAP1, RAB11FIP4, ACER2, KRT75, CEP95, TRIM39, CHN1, PITPNC1, C15orf62, ERBB3, CCL5, NR2C1, MCC, EMP2, IST1, HAND1, RMND5A, NDP, GDF9, TSPAN1, BTAF1, CCDC107, FLRT2, SACK1H, FHIP2A, UBR2, DUSP1, EGLN2, H2AX, HSPB3, GAB1, RSPO3, PDE7A, FGL2, GK, DOCK8, DSG3, SDC4, LARGE2, RAVER1, CBX2, RUFY1, SPRR2A, FBF1, CEP135, ZNF449, NHSL2, GLIS2, RNF26, SLC25A37, IRF6, COX15, HPSE, NCOA6, MLLT11, SLC2A11, ATOH8, ARHGEF4, TRAM2, ZNG1B, ARIH1, MYO7A, NUDCD1, NNT, FANCC, PTPN23, SPINT1, PLEKHA7, ZDHHC9, MSANTD2, ZXDC, SLC17A7, POMGNT2, TOB2, TACSTD2, P2RY11, PDE7B, PRMT6, ASH2L, SPAG1, TWIST1, ZNF41, SLC29A3, AFF4, DAGLA, LIN9, IGF2BP3, HIPK4, ALKBH2, ARHGAP6, SUV39H1, SASS6, CRB3, CDCA2, RBM47, MMP12, NINJ1, CNOT6, ACSF3, CD34, CCDC8, PPP1R9B, MMP9, ARHGEF40, NFE2L2, PBK, MAP2K7, FBXW10B, TUBB2B, MAP3K1, BMPR1A, NNMT, BICRAL, SIRT3, SPC24, CISH, GGT6, EYA2, CDC42EP3, RASSF10, ZNF668, BCAS2, OTUB2, TRIM35, ZNF251, C10orf88, CA2, WNT1, RGMA, LRP11, DCK, ISG20L2, WNT10A, PHLDA1, ZRANB2, SDCBP, ERI2, HSPE1, MGA, SLC9A7, ELOVL7, PLK5, EOGT, SUOX, RUMY2, ITGB2, ATAD5, TTC31, SMIM13, ABHD10, PDE3A, MRGPRX3, MCM5, ALOXE3, PANK1, STAT5A, IFNGR2, SNAP25, NALF2, PCED1B, HCAR2, DCAKD, EHF, BET1, FICD, JOSD1, CDCA8, PCED1A, PAG1, BTG3, RAD18, TBC1D10A, STRA6, EIF4ENIF1, FCER1G, TRABD2A, UCN2, SCAF11, RHOBTB2, SOCS2, BRAF, KIF5A, QRICH2, EFL1, RAB27A, HEATR3, IL1RN, SHROOM3, LRRIQ1, SRFBP1, CATSPERG, UBN2, ANO8, B4GALT1, DCAF7, ARF6, NAP1L5, RAI1, ZNF616, DOLPP1, NOXA1, ZNF438, TBCEL, UBE2C, FOXA1, GATM, BIK, ELMOD2, NLRP1, SMPD2, LPCAT2, KRT15, CCDC66, FAM110C, ZDHHC18, TNRC18, LYSMD4, OIP5, DISP1, ZFP14, MAPKBP1, INTS8, CLPX, ICAM1, BMP4, ARFGAP1, CARD11, TTC39B, AMOT, KLKB1, CARD10, KIF11, NFKB2, SEC16A, GBGT1, MASTL, IL32, PLA2G4A, SULT2B1, SHROOM4, SLC52A3, COL22A1, CBLC, MTHFD2L, UBE2D3, PBDC1, POU2F2, DHODH, GABPB1, RIOX2, MICAL3, KSR1, PASK, NLRX1, IFT54, TBCE, ACTN2, LY6K, SULF2, CEL, ICAM5, ESPL1, MRPS24, EZH2, L3MBTL1, CD101, NPAS2, NOC3L, PLPP7, PCMTD2, GPR161, SALL4, KIF20A, CARMIL2, SPATA2, ADNP, ZNF736, CHAMP1, SLC12A7, HERC2, ZMIZ1, CHD2, PPCDC, PDE4A, TFEB, JPH2, CFLAR, AOPEP, TSHZ1, SAMD9, YEATS2, ZNF280C, XRCC3, MPP1, PTPDC1, HKDC1, KMT5C, PTX3, ITPRIPL1, SEMA6C, TNFAIP8, EIF2AK2, CX3CL1, ZFAT, PAM16, GPR3, GCNT4, FAM169A, TRAPPC2, KRT34, AMIGO2, TRIM72, TIGD5, TASOR, IL5, BDKRB1, ZNF253, LRRC61, SECISBP2L, GGA3, C18orf54, MYH15, ADPRS, TNF, FSTL3, CEBPA, MTERF2, GINS2, RNF213, KCNS3, POU2F3, SRSF12, C2CD4A, NCOA7, BCKDHB, PRKCH, PAFAH2, CCDC120, LIMD1, ZSWIM1, HACE1, AGGF1, SYNPO2L, ZNF155, CGAS, C20orf204, BEX4, SZT2, DISC1, DNER, DIABLO, GNA15, SERAC1, ZCCHC17, ZBTB47, ZNF222, ENTPD5, DEF6, E2F2, CROT, CDKL5, PDLIM4, INPP5B, CD58, TRIM16, PHETA2, NEK3, ABCG2, MAGEH1, CISD1, CXCL10, PLEKHM3, ENC1, ATP6V1E2, RALGAPA1, PIM1, CREB3L2, OTUD4, GRPEL1, KIAA0513, MELK, IL36G, KYNU, SLC2A1, WDR27, IL33R, LRIG1, DMRT2, LRRC20, OTUD3, NTF3, EGLN3, HIF1A, CEBPD, LDAF1, EDN2, ARHGAP22, TMEM79, ISOC1, FNDC4, KIF21B, RIPK4, ADA, AFAP1L2, ANGPT2, PRR7, ZNF546, NUP37, UAP1L1, ENTPD2, MT1G, NAA25, LETM2, P4HA3, TNFRSF14, PRCD, SYNM, MPP3, COXFA4L3, ADARB1, NTN1, HOXA5, CYP2S1, CARMIL1, ERN1, SELENOK, FIP1L1, ACY1, EXOC2, ZNF514, PDZD8, IL27RA, TRIM68, EAF2, POMK, ERCC6L2, LZTS2, DDX24, ATP8B1, SNRPA1, ATP2B1, PAQR7, CABYR, CYLD, CABLES1, PHF10, GPR4, DNMT1, SPTBN2, KLHL3, F2RL3, E2F5, B4GALT4, SPAG4, GCNT1, TRIP10, WDR91, SLFN13, SLC22A4, POLR1H, SHOX2, GPATCH3, PRSS53, SRRM5, GCH1, TK2, DSCC1, GAPDHS, NFIB, ZNF354C, PRRC1, SLC25A28, NEXN, SENP7, TNFAIP2, EPG5, XRCC2, NMB, CACHD1, TIFA, SLPI, COL4A5, ANKRD36C, RBKS, KANSL1L, CD164L2, PRIM1, PRICKLE2, HNMT, SMC2, RBL1, SH3BGRL2, DHRS2, ALAS1, CHRM2, KIF16B, GCKR, CCNA1, DHX57, PDK1, ATF7IP, ACKR3, BIRC2, GEMIN4, ANKMY2, RORB, IFT27, TRMT1L, MTERF3, IQANK1, AGFG2, NGF, ZBTB38, ZNF511, CD72, MICU3, CHM, GPRIN1, KIAA1217, CCDC127, CSF1, LDHA, ZBTB9, PIGL, DRC8, ACTC1, UNC119B, NOLC1, ELF4, ERFE, SLC2A10, TRAF1, SACK1D, RABL2A, ARID1A, MCM2, WWC1, GJB3, SERPINE2, BTN3A3, GHR, ZNF143, GABPB2, NOL3, CPNE9, ZEB2, MYBL1, CCDC78, BCDIN3D, LAX1, GTPBP3, CNOT10, LARP6, LIG3, KIF2C, ZNRF3, NECAB3, PIM3, EYA4, DDIT4, DHRS11, HOXB8, GARRE1, MRI1, TRMT13, NPR1, IL6, HDAC6, TMEM39A, SERPINB3, SH2D2A, DHX34, HSD17B2, SLFN11, EFR3A, EPHA1, GALNT15, BDH1, ST3GAL4, NDRG4, GJB2, RB1CC1, TFB1M, CEP57, NSD1, KANK1, MCAM, TMEM40, MALL, RGS12, CRYBA2, DSP, ZNF324, ZNF367, ASB6, BDP1, KIFC1, PSMG1, TRPV3, B4GALT3, CHSY1, REPS2, PDCD2L, C2CD2, BIVM, FAM13C, RAB21, APPL1, RIPK3, SOD2, TMEM184C, DAPP1, SSTR2, ZCCHC12, ZNF718, GSTM3, BOLA1, SYT12, TNIP1, CDK18, TDRD7, ZNF750, SIX4, NKPD1, GPR137C, IL18, EPB41L4A, STARD10, ADAM19, ARHGAP27, TMC6, SMARCD1, NSD2, PUS7L, TIGD7, ZSWIM9, SMC3, C1QTNF1, BBS10, USP54, CDCA3, BEND3, AURKB, CIAO3, TRAPPC6B, TBX1, KIZ, KNSTRN, BLOC1S5, AJUBA, NSUN6, RFC3, DUOX2, ADAT1, C5orf34, GAS1, B4GALT5, FBXL18, LYPD1, DIS3L2, HNRNPC, TNFSF14, ZNF517, ZBTB7B, SSX2IP, IRX3, IRF7, BRIP1, CDK19, SYNGAP1, RNASEK, HOXA2, SARS2, NUF2, GAB3, INPP5D, C18orf21, TMEM63A, HELB, TRIM6, ZSWIM3, ANKMY1, CILP2, KIAA1586, DUSP16, TBC1D12, GOLPH3L, NOS1, DCAF15, TNFRSF18, S100A8, LYPD6B, TCHH, NYAP1, OMA1, ORC3, IDE, PAPPA, EIF1, C2orf68, PPP1R2, ZNF135, SLC46A1, RELL1, PLCE1, C11orf86, SASH1, HIPK2, PDE4B, IL23A, FCHO2, SFN, ARMC7, NDUFAF7, JUNB, YES1, ZNF614, GLRX, GNG4, NUDT6, TCF21, VPS36, ZNF766, MT1F, FOSL2, CFB, PARP10, FZR1, RO60, YBX3, RASGRP3, CARD6, GPN1, SLC1A3, RFX2, RFC4, FAN1, S1PR3, DENND4A, ZNF433, PKDCC, ABCA7, TRIM59, EGFLAM, BACC1, PPARGC1A, METAP1D, MAD2L1, NCCRP1, MRE11, SLC68A1, FOXP1, CHD7, RUFY2, SOX12, GLB1L3, DPY19L4, CXXC1, HHEX, THAP3, ELP4, C6orf132, EDNRB, YEATS4, SLC7A8, PHF1, SHANK2, ZNF487, IL36R, RNF43, PCGF6, DNAL4, RIGI, RBBP8, RBM12, RTL9, FXYD3, TRMT5, GON7, SLC7A2, OSBPL7, ZNF229, RNF148, SLC39A14, IGIP, ZC3HC1, RC3H1, TONSL, STMN4, ZFHX4, HOOK1, PHLDB2, MARVELD3, NDUFV3, CXCR5, PAGR1, RHBDF1, C1orf116, RBMS2, IL1B, DLL1, CREB3L4, POU3F1, RHOH, RPS4Y1, APBB3, ZNF121, HS3ST1, DENND6A, TBC1D2, RNFT2, EPB41L5, ATG9B, IFIT5, TNIP2, HMMR, S100P, TMEM102, RMND5B, PRUNE1, TNRC6A, ATF5, MATCAP1, CENPF, FAXDC2, WBP11, IFI44, ALDH1A3, MEIS1, SYNRG, AGO2, PLEKHG2, METTL13, AQP3, APC, ZMYM4, MAMSTR, SH3PXD2B, PLA2G4F, CDKN1B, RPGRIP1L, PMS1, HAS2, TADA2A, CRTC2, LATS2, CIRBP, ZNF670, HECW2, AHR, ABCB6, SLC35A5, DIXDC1, XYLB, CSRP2, TRMT10A, TMEM63C, CDKN1A, HES4, PPP3CC, KRT16, PDGFRA, TUBA4A, LZTS1, NIF3L1, KBTBD4, SPEN, IL1R2, BATF2, SNN, GPATCH1, FGF7, DEPDC1, FBXO41, ZNF25, SPRR2D, PBX4, METRNL, CCDC125, SENP5, ARRDC4, CSGALNACT1, VPS33A, DRC4, DRC11, CEP131, YME1L1, DGKD, CEP41, AGTR1, ANKRD33B, CHGB, RBMS1, ARHGEF16, SACM1L, CDCA4, TLNRD1, PPP1R13B, SPRED3, UQCC6, CNKSR3, RSPH3, CHST8, CASD1, ARFGEF3, SRA1, MON1B, TMEM154, TRIM69, GEMIN5, CXCL6, MAPK8, SUSD6, SLC2A6, AZIN1, MFNG, HECW1, NECTIN3, ITGB7, ZNF528, STARD13, IZUMO1, TLCD1, ZNF772, NEK1, CAND2, POLR1F, EPHA2, ANK3, TTC22, IQSEC1, VIRMA, RANBP17, SLC30A6, WDR33, COG2, MSS51, C3, CTSD, NBEAL1, TMOD2, WDR62, ZNF493, ZHX2, LCN2, PIAS4, KCNN1, TEDC2, RALGAPA2, S100A9, F2RL2, S100A3, TNFRSF9, LY6G6C, DMKN, ZNF606, HCST, CLTCL1, ITPRID2, TRPM6, ESM1, WSB1, PDCD1LG2, SELE, ITGAM, HOXA1, CALHM2, SAXO5, SIK2, EIF1B, CWH43, MSANTD3, ARHGAP23, TMEM140, PATJ, GPR173, FAM168A, AMOTL2, EPN3, NR3C1, SRGN, RELCH, WIPF1, ST14, OXLD1, ICAM4, ZNF740, SMPDL3A, ZNF148, ABHD15, TIGD3, CGA, HLA-DQB1, PPOX, DUS2, CABIN1, SLC30A7, MAGI3, ARHGEF35, ERCC6L, PIP4K2B, CHAF1B, OGFOD2, LIMS1, ZFHX3, PRICKLE1, TNFRSF10B, OASL, MTCL1, AKAP11, SFR1, MFSD6, NUBPL, CLCN3, EPS8L1, TRAPPC11, CHST7, CREM, TJP2, TRPT1, PIBF1, TRMT2A, TAF1, LRFN4, ANO4, CASP10, PTPN3, DHX35, EFHD2, MMP15, CYGB, ZNF532, PGBD4, GSTCD, ZNF462, RELB, ADAMTS15, WDHD1, TDP1, TAF1C, LRRTM2, TMEM203, RECQL5, RIOK1, KREMEN2, GPR37L1, MKS1, PHACTR2, TXNDC9, TOPORS, N4BP3, MED18, ALDH6A1, XBP1, NAB1, H2BC8, RRS1, LRRC45, USP30, SERPINB5, IGSF3, AMN, KIF23, KIF13B, CLDN1, AURKA, ERCC4, UNKL, FYN, SLC31A2, POLI, NFKB1, POR, SNX10, SLC43A3, HSD11B1, BMI1, AUTS2, RCE1, BORCS5, ZFP82, RNF135, SPATA7, MECOM, ENOX2, CAPS, MYO1G, F2RL1, TMEM238, STAR, BRD8, GNL1, SLC12A9, SEC31B, PCBD2, USP19, NRP2, OTULINL, SETD9, CSF2, BTN2A1, EHHADH, PTGES, ZFP36L1, EDNRA, UBFD1, PRKD1, ETNK2, A2ML1, UBE2T, DHX32, MFHAS1, LARP4, TBC1D13, NCAN, ZBTB1, RASSF9, CC2D1B, PSRC1, KIF2A, KCMF1, ADM5, MMRN2, KLK10, GORAB, FIBIN, RHCG, CCN1, RNF145, ZNF124, SCYL3, ZNF524, LPAR2, CYP26B1, EGLN1, ADSS1, EDA2R, RUNX3, LYPD3, FBXL8, TRIM47, SDR16C5, BCL2A1, ARL14, ACHE, MAP3K13, SH2D5, SAA1, MCM3, IL17RD, SH3BP4, LYVE1, FAM50B, ABCC10, KBTBD7, C4orf33, PLAU
Column: jciinsight-8-154719-s048.xlsx-1599_DEG_at_t_3h_in_NHLF_CC-2000-2022_QIAGEN_All_rights_reserved
Caption: Supplemental table 1

Paper: PMC9977429 (part 2 of 6)
